Gene lists read by software from the paper's tables and supplementary files (Rummagene). Names were converted to human gene symbols, whatever the organism studied; row order is not kept.

Genes (37): ADGRD1 FZD7 GABARAPL2 HAND2 HMOX1 KCNJ12 KCNK4 KCTD17 MAP3K3 MAP4K1 MAPK8IP1 MAPKAPK3 MS4A2 NEK6 NEUROD2 NFE2 NTRK1 ORAI1 PNLIPRP2 RAB35 RAB3B RAC2 RFC2 RNF11 RPL18A RPL37 RRAGB SAP30 SLC17A7 SRPK2 TACR1 TIMELESS TMF1 TREX2 USP21 UTF1 VPS4A
Column: pone.0123047.s005.xlsx-Table_S4_C5_MF_trt_5_-_trt_0-Unnamed_173
Caption: Romer Molecular Function gene set analysis comparing 5 mg/kg morphine (trt5) to control (trt0).(XLSX)  Click here for additional data file

Genes (37): FZD8 GAS6 GPR135 HCLS1 HMOX2 KCNJ14 KCNK5 MAP3K4 MAP4K2 MAPK8IP2 MAPKAPK5 NEUROG1 NFE2L1 NIM1K NMUR2 NUAK2 P2RX1 PNPLA3 RAB3A RAB3D RAC3 RHEB RNF4 RPL19 RPL38 RRAGC SF1 SIK1 SLC20A1 STK10 TACR2 TOP2A TRIB3 UHRF1 USP29 VGLL1 WNK1
Column: pone.0123047.s005.xlsx-Table_S4_C5_MF_trt_5_-_trt_0-Unnamed_174
Caption: Romer Molecular Function gene set analysis comparing 5 mg/kg morphine (trt5) to control (trt0).(XLSX)  Click here for additional data file

Genes (38): FZD9 GAST GPR139 HDAC1 HPGD KCNJ15 KCNK6 KITLG MAP3K5 MAP4K3 MARK1 MAT2B NFAT5 NFE2L3 NLK NNT OXSR1 P2RX2 PNPLA8 RAB3B RAB4A RAD51 RHOB RNF5 RPL21 RPL39 SARS2 SIAH2 SIK2 SLC20A2 STK11 TACR3 TOP2B TRIP6 USF1 USP4 WNK2 YAF2
Column: pone.0123047.s005.xlsx-Table_S4_C5_MF_trt_5_-_trt_0-Unnamed_175
Caption: Romer Molecular Function gene set analysis comparing 5 mg/kg morphine (trt5) to control (trt0).(XLSX)  Click here for additional data file

Genes (38): GABBR1 GDF10 GPR143 HDAC2 HSD17B10 KCNJ3 KCNK7 LDB1 MAP3K6 MAP4K4 MARK2 MBIP NFATC1 NFIA NLRC4 NOX1 P2RX3 PAK1 PON2 RAB3D RAB5A RAD54B RHOH RNF7 RPL22 RPL3L SCG5 SIK3 SKIL SLC22A1 STK16 TAPT1 TP53 UBE2L3 USF2 USP5 WNK3 YWHAH
Column: pone.0123047.s005.xlsx-Table_S4_C5_MF_trt_5_-_trt_0-Unnamed_176
Caption: Romer Molecular Function gene set analysis comparing 5 mg/kg morphine (trt5) to control (trt0).(XLSX)  Click here for additional data file

Genes (38): ADGRD2 GABBR2 GDF15 HES1 HSD17B11 KCNJ4 KCNMB1 MAFA MAP3K7 MAP4K5 MARK4 MMP15 NFATC2 NFIL3 NME1 NOX5 P2RX4 PAK2 POP1 RAB4A RAB5B RALBP1 RIT1 RPL24 RPL4 RPS27 SEPHS1 SLC22A13 SLC26A3 SMARCA5 STK17A TAS1R1 TPD52 UBE4B USP53 UTF1 WNK4 YY1
Column: pone.0123047.s005.xlsx-Table_S4_C5_MF_trt_5_-_trt_0-Unnamed_177
Caption: Romer Molecular Function gene set analysis comparing 5 mg/kg morphine (trt5) to control (trt0).(XLSX)  Click here for additional data file

Genes (37): GABRA1 GDF5 GPR17 HES6 HSD17B14 KCNJ5 KCNMB2 MAP3K10 MAP3K20 MAP3K8 MAPK1 MAST1 MMP16 NFE2 NFKB2 NOTCH4 OCA2 P2RX5 PBK POP4 RAB5A RAB5C RAN RIT2 RPL26 RPL41 RPS29 SLC22A14 SMARCA2 SMC4 STK17B TAS1R2 TPD52L1 UBQLN1 USP6 VEZF1 ZEB1
Column: pone.0123047.s005.xlsx-Table_S4_C5_MF_trt_5_-_trt_0-Unnamed_178
Caption: Romer Molecular Function gene set analysis comparing 5 mg/kg morphine (trt5) to control (trt0).(XLSX)  Click here for additional data file

Genes (36): ADGRG1 GABRA2 GDF9 HEY1 HSD17B4 KCNJ6 KCNMB3 MAP3K11 MAP3K9 MAPK10 MERTK MMP17 NFE2L1 NFKBIA NUAK2 ORAI1 P2RX7 PDGFRA POP7 RAB5B RAB6A RAP1A RND3 RPL27A RPL5 S100A1 SLC22A2 SMARCA4 SNRK TAS1R3 TREX1 USP7 VAPB VPS72 WHR1 ZFX
Column: pone.0123047.s005.xlsx-Table_S4_C5_MF_trt_5_-_trt_0-Unnamed_179
Caption: Romer Molecular Function gene set analysis comparing 5 mg/kg morphine (trt5) to control (trt0).(XLSX)  Click here for additional data file

Genes (37): ADGRG2 GABRA3 GFRA1 HEY2 HSD17B6 KCNK1 KCNMB4 MAP3K12 MAP4K1 MAPK11 MET MMP24 NFE2L2 NFKBIB NUCB2 P2RX1 PDGFRB PKD2 PLPP1 RAB5C RAB6C RAP2A RPL28 RPL6 RPS6KA4 S100A12 SIK1 SLC22A3 SMARCC1 SPHK1 STK3 TAS2R1 TRPC4AP USP8 VWF ZBTB32 ZMIZ2
Column: pone.0123047.s005.xlsx-Table_S4_C5_MF_trt_5_-_trt_0-Unnamed_180
Caption: Romer Molecular Function gene set analysis comparing 5 mg/kg morphine (trt5) to control (trt0).(XLSX)  Click here for additional data file

Genes (37): GABRA4 GFRA3 GRIA1 HHEX HSD17B7 KCNK10 KCNN2 MAP3K13 MAP4K2 MAPK12 MINK1 MOB1B NFE2L3 NFYC OXSR1 P2RX2 PDGFRL PLP2 PLPP3 RAB6A RAB7A RASD1 RPL29 RPL7 RPS6KA5 S100A13 SIK2 SLC22A4 SMARCC2 SRPK1 STK36 TAS2R10 TSC2 USP9X YWHAE ZBTB7B ZNF148
Column: pone.0123047.s005.xlsx-Table_S4_C5_MF_trt_5_-_trt_0-Unnamed_181
Caption: Romer Molecular Function gene set analysis comparing 5 mg/kg morphine (trt5) to control (trt0).(XLSX)  Click here for additional data file

Genes (37): GABRA6 GH1 GRIA2 HIC1 HSD3B1 KCNK15 KCNN3 MAP3K5 MAP4K3 MAPK13 MKNK1 MYO9B NFIB NMI P2RX3 PCLO PDK1 PLPP2 RAB29 RAB6C RASL10A RHAG RPL3 RPL7A RRAGA S100A4 SIK3 SLC30A3 SMARCD1 SRPK2 STK38 TAS2R13 TYR USP9Y YWHAG ZFHX3 ZNF423
Column: pone.0123047.s005.xlsx-Table_S4_C5_MF_trt_5_-_trt_0-Unnamed_182
Caption: Romer Molecular Function gene set analysis comparing 5 mg/kg morphine (trt5) to control (trt0).(XLSX)  Click here for additional data file

Genes (36): GABRB1 GH2 GRIK1 HIF1A HSD3B2 KCNK17 KCNN4 MAP3K9 MAP4K4 MAPK14 MKNK2 NET1 NFIC NPM1 P2RX4 PDCD6 PDK2 PPEF1 RAB7A RAB9A RBBP4 RHCG RPL30 RPL8 RRAGB S100A7 SLC30A4 SMARCA5 SMARCD2 STK11 STK38L TAS2R14 TYRP1 VCPIP1 ZBTB7A ZFPM2
Column: pone.0123047.s005.xlsx-Table_S4_C5_MF_trt_5_-_trt_0-Unnamed_183
Caption: Romer Molecular Function gene set analysis comparing 5 mg/kg morphine (trt5) to control (trt0).(XLSX)  Click here for additional data file

Genes (35): GABRB2 GHRH GRIK2 HIRA KCNK3 KCNQ1 MAP4K5 MAPK15 MCM6 MST1R NF1 NFIL3 NR0B2 P2RX5 PDK3 PDP1 PPEF2 RAB29 RABL2A RECQL RPL31 RPL9 RRAGC RYR1 S100A8 SLC30A5 SMARCD3 SMC4 STK17A STK4 TAS2R16 UBA3 XPNPEP1 ZC3HC1 ZNF136
Column: pone.0123047.s005.xlsx-Table_S4_C5_MF_trt_5_-_trt_0-Unnamed_184
Caption: Romer Molecular Function gene set analysis comparing 5 mg/kg morphine (trt5) to control (trt0).(XLSX)  Click here for additional data file

Genes (36): GABRB3 GHRL GRIK3 H4C16 IDH1 KCNK4 KCNQ2 MAPK1 MAPK4 MED18 MUSK NFIX NOD1 NR1D1 P2RX7 PDK4 PEF1 PPM1A RAB9A RABL2B RERG RPL34 RPLP0 RYR2 S100A9 SARS2 SLC31A1 SMARCE1 SNRK STK17B TAF1 TAS2R3 UPK1A ZMPSTE24 ZNF141 ZP2
Column: pone.0123047.s005.xlsx-Table_S4_C5_MF_trt_5_-_trt_0-Unnamed_185
Caption: Romer Molecular Function gene set analysis comparing 5 mg/kg morphine (trt5) to control (trt0).(XLSX)  Click here for additional data file

Genes (35): GABRD GIP GRIK4 HIVEP1 IDH3B KCNK5 KCNQ3 MAPK10 MAPK6 MRTFB MVK NFKB1 NR1H3 OAZ1 PDPK1 PDPN PEX12 PPM1B RABL2A RAC1 RFC3 RPL35 RPLP1 RYR3 S100B SCG5 SLC31A2 SND1 SPHK1 STK3 TAF1L TAS2R4 VAPA ZNF143 ZP3
Column: pone.0123047.s005.xlsx-Table_S4_C5_MF_trt_5_-_trt_0-Unnamed_186
Caption: Romer Molecular Function gene set analysis comparing 5 mg/kg morphine (trt5) to control (trt0).(XLSX)  Click here for additional data file

Genes (35): GABRE GIPC1 GRIK5 HIVEP2 IDH3G KCNK6 KCNQ5 KMT2A MAPK11 MAPK7 MYLK NFKB2 NR1H4 OAZ2 PHEX PHKA1 PKD2 PPM1D RABL2B RAC2 RHEB RPL38 RPLP2 S100G SCN11A SEPHS1 SLC34A3 SNW1 SRPK1 STK36 TAOK2 TAS2R43 VAPB ZNF148 ZP4
Column: pone.0123047.s005.xlsx-Table_S4_C5_MF_trt_5_-_trt_0-Unnamed_187
Caption: Romer Molecular Function gene set analysis comparing 5 mg/kg morphine (trt5) to control (trt0).(XLSX)  Click here for additional data file

Genes (33): GABRG2 GLA GRIN2A HLF IDO1 KCNK7 KCNS1 MAPK12 MAPK8 MOAP1 N4BP2 NFX1 NR1I2 OAZ3 PHKA2 PIAS2 PLP2 PPM1G RAC1 RAC3 RHOA RPL39 RPS10 S100P SCN1B SLC39A2 SOX10 SRPK2 STK38 TAOK3 TAS2R5 VWF ZNF202
Column: pone.0123047.s005.xlsx-Table_S4_C5_MF_trt_5_-_trt_0-Unnamed_188
Caption: Romer Molecular Function gene set analysis comparing 5 mg/kg morphine (trt5) to control (trt0).(XLSX)  Click here for additional data file

Genes (33): GABRP GLG1 GRIN2B HLTF IMPDH1 KCNMB1 KCNS3 MAPK13 MAPK9 MPG NADK NFYA NR1I3 OPHN1 PHKG2 PIF1 PPBP PPM1M RAC2 RAD51 RHOB RPL3L RPS11 SCIN SCN2A SLC3A2 SP4 STK11 STK38L TAS2R7 TESK1 WWOX ZNF281
Column: pone.0123047.s005.xlsx-Table_S4_C5_MF_trt_5_-_trt_0-Unnamed_189
Caption: Romer Molecular Function gene set analysis comparing 5 mg/kg morphine (trt5) to control (trt0).(XLSX)  Click here for additional data file

Genes (33): GABRQ GLMN GRIN2C HMGA1 IMPDH2 KCNMB2 LASP1 MAPK14 MAPKAPK2 MRI1 NEK11 NFYB NR2C2 PDC PIM1 PPME1 RAC3 RAD54B RHAG RHOC RPL4 RPS12 SCN2B SCUBE1 SIK1 SLC40A1 SRCAP STK17A STK4 TAS2R8 TESK2 XPA ZNF345
Column: pone.0123047.s005.xlsx-Table_S4_C5_MF_trt_5_-_trt_0-Unnamed_190
Caption: Romer Molecular Function gene set analysis comparing 5 mg/kg morphine (trt5) to control (trt0).(XLSX)  Click here for additional data file

Genes (33): GABRR1 GNRH1 GRK1 HMGA2 IPCEF1 KCNMB3 MAL MAPK15 MAPKAPK3 MSH2 MSRB1 NEK2 NFYC NR2F1 PDE6G PIM2 PINK1 PPP1CA RAD51 RALBP1 RHCG RHOD RPL41 RPS13 SCN4A SIK2 SLC4A11 SSX1 STK17B TAS2R9 TGFBR1 ZBTB16 ZNF354A
Column: pone.0123047.s005.xlsx-Table_S4_C5_MF_trt_5_-_trt_0-Unnamed_191
Caption: Romer Molecular Function gene set analysis comparing 5 mg/kg morphine (trt5) to control (trt0).(XLSX)  Click here for additional data file

Genes (32): GABRR2 GNRH2 GRM1 HMGB1 IVD KCNMB4 MAPK4 MAPKAPK5 MCL1 MSH3 NEK4 NKX2-5 NR2F2 PDE6H PINK1 PITPNM3 PPP1R3C RAD54B RAN RHOG RPL6 RPS14 RYR1 SCN4B SIAH1 SIK3 SLC4A4 STK3 SUB1 TBXA2R TGFBR2 TGM3
Column: pone.0123047.s005.xlsx-Table_S4_C5_MF_trt_5_-_trt_0-Unnamed_192
Caption: Romer Molecular Function gene set analysis comparing 5 mg/kg morphine (trt5) to control (trt0).(XLSX)  Click here for additional data file

Genes (31): GALR1 GRB2 GRM2 HMGB2 KCNN2 KDM4A MAPK6 MARK1 MS4A2 MSH6 NEK6 NHERF4 NKX2-6 NR5A1 PKD2 PLK1 PPP1R3D RALBP1 RAP1A RND2 RPL7 RPS15 RYR2 SCN5A SIRT2 SLC22A4 SLC5A1 STK36 SUFU TLK1 TMEM11
Column: pone.0123047.s005.xlsx-Table_S4_C5_MF_trt_5_-_trt_0-Unnamed_193
Caption: Romer Molecular Function gene set analysis comparing 5 mg/kg morphine (trt5) to control (trt0).(XLSX)  Click here for additional data file

Genes (31): GALR2 GRM3 GRN HMGB3 KCNN3 KMO MAPK7 MARK2 MVK NIM1K NME2 NMUR2 NRG1 PI3 PLEK PLK3 PPP1R8 RAN RAP2A RND3 RPL7A RPS15A RYR3 SCN7A SIRT6 SLC5A2 SMARCA5 STK38 TADA2A TLK2 TPRA1
Column: pone.0123047.s005.xlsx-Table_S4_C5_MF_trt_5_-_trt_0-Unnamed_194
Caption: Romer Molecular Function gene set analysis comparing 5 mg/kg morphine (trt5) to control (trt0).(XLSX)  Click here for additional data file

Genes (32): GALR3 GRM4 GRP HMGN1 KCNN4 L2HGDH MAPK8 MARK4 MYH9 NLK NNT NPAS1 NRIP1 PIK3R1 PLK4 POLR2I PPP2CB RAP1A RASD1 RPL9 RPS16 RRAD SCN11A SCN9A SLC25A12 SLC5A3 SMC4 STK38L TAF4 TNIK TNK1 TRHR
Column: pone.0123047.s005.xlsx-Table_S4_C5_MF_trt_5_-_trt_0-Unnamed_195
Caption: Romer Molecular Function gene set analysis comparing 5 mg/kg morphine (trt5) to control (trt0).(XLSX)  Click here for additional data file

Genes (32): GCGR GRM5 HBEGF HNF1A KCNQ1 LDHA MAPK9 MAST1 MYO9B NOX1 NPAS2 NR4A3 NSD1 PITRM1 POLR2K PPP2R2A PRKACB RAP2A RASL10A RPLP0 RPS17 RRAGC SCN1B SCNN1B SLC25A13 SLC5A6 SNRK STK4 TAF7 TOR1A TP53RK TSHR
Column: pone.0123047.s005.xlsx-Table_S4_C5_MF_trt_5_-_trt_0-Unnamed_196
Caption: Romer Molecular Function gene set analysis comparing 5 mg/kg morphine (trt5) to control (trt0).(XLSX)  Click here for additional data file

Genes (32): GFRA1 GRM6 HMGA1 HNF1B KCNQ2 LDHB MAPKAPK2 MERTK NEFL NOX5 NR1H4 NRP1 NUP62 PKIA PPM1M PPP2R3B PRKACG RASD1 RBBP4 RPLP1 RPS18 RRAS SCN2A SCNN1D SLC5A7 SLU7 SPHK1 TAF9 TGFBR1 TP53 TRIO VIPR1
Column: pone.0123047.s005.xlsx-Table_S4_C5_MF_trt_5_-_trt_0-Unnamed_197
Caption: Romer Molecular Function gene set analysis comparing 5 mg/kg morphine (trt5) to control (trt0).(XLSX)  Click here for additional data file

Genes (31): GFRA2 GRM7 HNF4A HSP90B1 KCNQ3 LDHC MAPKAPK3 MET NEK11 NR1I3 NRP2 OASL OCA2 PKIG PPP3CB PPP5C PRKAG1 RASL10A RECQL RPLP2 RPS19 RRAS2 SCN2B SCNN1G SLC6A2 SOD1 SRPK1 TBPL1 TGM3 TPX2 VIPR2
Column: pone.0123047.s005.xlsx-Table_S4_C5_MF_trt_5_-_trt_0-Unnamed_198
Caption: Romer Molecular Function gene set analysis comparing 5 mg/kg morphine (trt5) to control (trt0).(XLSX)  Click here for additional data file

Genes (32): GHR GRM8 HNF4G ICAM2 KCNQ5 LOX MAPKAPK5 MINK1 NFKBIA NR2C2 NTRK1 ORAI1 PARD6A PLAA PPP6C PRDM4 PRKAG3 RBBP4 RERG RPP14 RPS2 RSF1 SCN4A SHROOM2 SLC6A5 SPARC SRPK2 TCERG1 TLK1 TRIB1 TSSK2 XCR1
Column: pone.0123047.s005.xlsx-Table_S4_C5_MF_trt_5_-_trt_0-Unnamed_199
Caption: Romer Molecular Function gene set analysis comparing 5 mg/kg morphine (trt5) to control (trt0).(XLSX)  Click here for additional data file

Genes (32): GHRHR GRPR HNRNPA1 ICAM3 KCNS1 LOXL2 MARK1 MKNK1 NFS1 NR2F1 NUAK2 P2RX1 PAWR PLCE1 PPT1 PRKACB PRKCB RECQL RFC3 RPS10 RPS20 RUVBL1 SCN4B SLC10A1 SLC6A6 SPOCK2 STK11 TDP2 TLK2 TRIM23 TSSK3 XPR1
Column: pone.0123047.s005.xlsx-Table_S4_C5_MF_trt_5_-_trt_0-Unnamed_200
Caption: Romer Molecular Function gene set analysis comparing 5 mg/kg morphine (trt5) to control (trt0).(XLSX)  Click here for additional data file

Genes (31): GHSR HCRTR2 HNRNPA2B1 ICAM4 KCNS3 MAOB MARK2 MKNK2 NHEJ1 NR3C1 OXSR1 P2RX2 PCBD1 PPME1 PRDX6 PRKCE PRNP RERG RHEB RPS12 RPS21 RUVBL2 SCN5A SLC10A2 SLC6A8 STIM1 STK17A TFAP2A TNK1 TRNT1 TSSK4
Column: pone.0123047.s005.xlsx-Table_S4_C5_MF_trt_5_-_trt_0-Unnamed_201
Caption: Romer Molecular Function gene set analysis comparing 5 mg/kg morphine (trt5) to control (trt0).(XLSX)  Click here for additional data file

Genes (29): GLP2R HLA-DOA HNRNPAB ICOSLG LASP1 MARK4 MDH1 MPP1 NLRC4 NR3C2 P2RX3 PAK1 PDCD11 PPP1R12B PRKCG PRSS2 PSPH RFC3 RHOA RPS13 RPS23 SCN7A SLC11A2 SLC6A9 STK17B TCHH TFAP2B TOR1A TSSK6
Column: pone.0123047.s005.xlsx-Table_S4_C5_MF_trt_5_-_trt_0-Unnamed_202
Caption: Romer Molecular Function gene set analysis comparing 5 mg/kg morphine (trt5) to control (trt0).(XLSX)  Click here for additional data file

Genes (29): GNRHR HLA-DOB HNRNPU IFNA13 LRP1 MAST1 ME1 MPP2 NOL3 NR5A2 P2RX4 PAK2 PEX14 PPP1R1A PRKCH PRSS3 RHEB RHOB RPS14 RPS24 SCN9A SLC12A1 SLC8A1 STK3 TESC TFAP4 TP53 TSSK2 TTK
Column: pone.0123047.s005.xlsx-Table_S4_C5_MF_trt_5_-_trt_0-Unnamed_203
Caption: Romer Molecular Function gene set analysis comparing 5 mg/kg morphine (trt5) to control (trt0).(XLSX)  Click here for additional data file

Genes (30): GP1BA HLA-DPB1 HNRNPDL IFNA14 MCL1 ME2 MED21 MPP3 NONO P2RX5 PA2G4 PBK PFDN5 PPP1R1B PRKCI PTEN RABIF RHOA RHOC RPS15A RPS25 SCNN1B SLC12A2 SLC9A1 STK36 TFB2M TGM3 TPX2 TSSK3 TTN
Column: pone.0123047.s005.xlsx-Table_S4_C5_MF_trt_5_-_trt_0-Unnamed_204
Caption: Romer Molecular Function gene set analysis comparing 5 mg/kg morphine (trt5) to control (trt0).(XLSX)  Click here for additional data file

Genes (31): GP6 HLA-DQA1 HOXA7 IFNA16 ME3 MERTK MS4A2 MST1R NPM1 P2RX6 PAX3 PDGFRA PHOX2B PPP1R2 PRKCZ PTP4A2 RASGRP1 RHOB RHOD RPS17 RPS26 SCNN1D SKIC2 SLC12A3 SLC9A2 STK38 TFCP2L1 THBD TRIB1 TSSK4 UHMK1
Column: pone.0123047.s005.xlsx-Table_S4_C5_MF_trt_5_-_trt_0-Unnamed_205
Caption: Romer Molecular Function gene set analysis comparing 5 mg/kg morphine (trt5) to control (trt0).(XLSX)  Click here for additional data file

Genes (31): GPA33 HLA-DRB3 HOXC5 IFNA17 MECR MET MTOR NGB NR6A1 P2RX7 PAX6 PDGFRB PIAS1 PPP1R7 PRKD1 PTP4A3 RASSF1 RHOC RHOG RPS19 RPS27 SCNN1G SLC12A4 SLC9A3 SMARCA1 STK38L TFDP1 THBS3 TRIM23 TSSK6 ULK1
Column: pone.0123047.s005.xlsx-Table_S4_C5_MF_trt_5_-_trt_0-Unnamed_206
Caption: Romer Molecular Function gene set analysis comparing 5 mg/kg morphine (trt5) to control (trt0).(XLSX)  Click here for additional data file

Genes (31): ADGRF1 HACD1 HLA-DRB4 HSF1 IFNA2 MGST3 MINK1 MUSK NMUR2 NRBP1 PAX7 PDGFRL PDPN PIAS3 PPP1R8 PRKD3 RCN1 RHOD RND2 RPS2 RPS28 SEC61B SLC12A7 SLC9A5 SMARCA5 STK4 TFDP2 THBS4 TRNT1 TTN VRK1
Column: pone.0123047.s005.xlsx-Table_S4_C5_MF_trt_5_-_trt_0-Unnamed_207
Caption: Romer Molecular Function gene set analysis comparing 5 mg/kg morphine (trt5) to control (trt0).(XLSX)  Click here for additional data file

Genes (29): HLA-DRB5 HSF2 IFNA21 MIOX MKNK1 MVK NNT ORC5 PAX8 PDK1 PIR PKD2 PPP2R1A PRKX PTPN1 RCN2 RHOG RND3 RPS20 RPS29 SERINC1 SLC12A9 SLC9A6 SMARCAL1 TFEC TGFBR1 TIMM10 TWF2 VRK2
Column: pone.0123047.s005.xlsx-Table_S4_C5_MF_trt_5_-_trt_0-Unnamed_208
Caption: Romer Molecular Function gene set analysis comparing 5 mg/kg morphine (trt5) to control (trt0).(XLSX)  Click here for additional data file

Genes (30): ADGRG4 HLA-E HSF4 IFNA4 MKNK2 MPO MYLK NOX1 OSTF1 PCGF2 PDK2 PITX2 PLP2 PPP2R2A PTPN11 RCVRN RND2 RPS21 RPS3 RRAD SHROOM2 SLC13A2 SLC9A7 SNRNP200 TGFB1I1 TGM3 TIMM13 TSSK2 VPS4A WNK1
Column: pone.0123047.s005.xlsx-Table_S4_C5_MF_trt_5_-_trt_0-Unnamed_209
Caption: Romer Molecular Function gene set analysis comparing 5 mg/kg morphine (trt5) to control (trt0).(XLSX)  Click here for additional data file

Genes (31): ADGRF3 HLA-F HUWE1 IFNA5 MPP1 MSMO1 N4BP2 NOX5 OXSR1 PCGF6 PDK3 PLRG1 PPBP PPP2R2B PTK2B PTPN12 REPS2 RND3 RPS23 RPS3A RRAGC SLC10A1 SLC13A4 SURF1 TAPBP TGIF1 TIMM8B TINAG TSSK3 WNK1 WNK2
Column: pone.0123047.s005.xlsx-Table_S4_C5_MF_trt_5_-_trt_0-Unnamed_210
Caption: Romer Molecular Function gene set analysis comparing 5 mg/kg morphine (trt5) to control (trt0).(XLSX)  Click here for additional data file

Genes (31): ADGRG5 HLA-G IFI16 IFNA7 MPP2 MSRA NADK NPC1 PAICS PDK4 PFDN1 PMF1 PPP2R3A PTK6 PTPN14 RGN RHAG RPS24 RPS4X RRAD RRAS SLC10A2 SLC15A1 TGM3 THRB TIMM9 TLK1 TRAPPC10 TSSK4 WNK2 WNK3
Column: pone.0123047.s005.xlsx-Table_S4_C5_MF_trt_5_-_trt_0-Unnamed_211
Caption: Romer Molecular Function gene set analysis comparing 5 mg/kg morphine (trt5) to control (trt0).(XLSX)  Click here for additional data file

Genes (31): ADGRF4 HPGD IFNA8 IGHMBP2 MPP3 MSRB2 NEK11 OCA2 PAK2 PDPK1 PHF1 POU2AF1 PPP2R3B PTK7 PTPN18 RHCG RLF RPS25 RPS4Y1 RRAGC RRAS2 SLC11A2 SLC15A2 THTPA TLK2 TMF1 TP53 TRPC1 TSSK6 WNK3 WNK4
Column: pone.0123047.s005.xlsx-Table_S4_C5_MF_trt_5_-_trt_0-Unnamed_212
Caption: Romer Molecular Function gene set analysis comparing 5 mg/kg morphine (trt5) to control (trt0).(XLSX)  Click here for additional data file

Genes (31): ADGRF5 ATP23 ELP1 HRH1 IFNG MSRB3 MST1R NEK2 ORAI1 PARP1 PDXK PHF5A PPARGC1A PTPA PTPN2 PXK RNF11 RPS26 RPS5 RRAS RSF1 RYR1 SLC12A1 SLC17A1 TNK1 TONSL TOP2A TPD52 TRPC3 TTN WNK4
Column: pone.0123047.s005.xlsx-Table_S4_C5_MF_trt_5_-_trt_0-Unnamed_213
Caption: Romer Molecular Function gene set analysis comparing 5 mg/kg morphine (trt5) to control (trt0).(XLSX)  Click here for additional data file

Genes (30): ADGRA1 HRH2 IFNK IKZF1 MAP3K20 MTHFD2 MTOR NEK4 P2RX1 PASK PFKFB1 PHOX2B PPARGC1B PPP2R5A PTPN21 RIPK1 RNF4 RPS27 RPS6 RRAS2 RUVBL1 RYR2 SLC12A2 SLC17A2 TOR1A TPT1 TRIB3 TRIM23 TRPC4 TWF2
Column: pone.0123047.s005.xlsx-Table_S4_C5_MF_trt_5_-_trt_0-Unnamed_214
Caption: Romer Molecular Function gene set analysis comparing 5 mg/kg morphine (trt5) to control (trt0).(XLSX)  Click here for additional data file

Genes (29): ADGRA2 HRH3 IGF1 IKZF3 MTHFR MUSK NEK6 P2RX2 PCBD1 PFKFB2 PHTF1 PPP1R13L PPP2R5B PTPN22 RIPK2 RNF5 RPS29 RPS7 RSF1 RUVBL2 RYR3 SLC12A3 SLC17A3 TP53 TRIM22 TRPC5 TRPS1 TTF2 VPS4A
Column: pone.0123047.s005.xlsx-Table_S4_C5_MF_trt_5_-_trt_0-Unnamed_215
Caption: Romer Molecular Function gene set analysis comparing 5 mg/kg morphine (trt5) to control (trt0).(XLSX)  Click here for additional data file

Genes (28): ADGRA3 HTR1A IGF2 IKZF4 MTRR MVK NIM1K P2RX3 PCMT1 PFKL PITX2 PPP2R5D PQBP1 PTPN3 RIPK3 RNF7 RPS3 RPS8 RUVBL1 SCN11A SLC12A4 SLC17A4 TPX2 TRIM24 TRPM1 TYR UPF1 WNK1
Column: pone.0123047.s005.xlsx-Table_S4_C5_MF_trt_5_-_trt_0-Unnamed_216
Caption: Romer Molecular Function gene set analysis comparing 5 mg/kg morphine (trt5) to control (trt0).(XLSX)  Click here for additional data file

Genes (28): ADGRG6 HTR1B IL12A ILF2 MYLK NCF1 NLK P2RX4 PDS5A PFKM PLAG1 PPP2R5E PRPF6 PTPN4 RIPK4 RPS27 RPS3A RPS9 RUVBL2 SCN1B SLC12A7 SLC17A5 TRIB1 TRIM28 TRPM2 VCP WNK2 YY1
Column: pone.0123047.s005.xlsx-Table_S4_C5_MF_trt_5_-_trt_0-Unnamed_217
Caption: Romer Molecular Function gene set analysis comparing 5 mg/kg morphine (trt5) to control (trt0).(XLSX)  Click here for additional data file

Genes (26): ADGRG7 HTR1D IL12B ILF3 N4BP2 NCF2 NME1 P2RX5 PDS5B PFKP PLAGL2 PREX1 PRRX1 PTPN5 ROCK1 RPS29 RPS5 SCN2A SLC12A9 SLC17A7 TRIB2 TRIM32 TRPV1 VPS4B WNK3 ZEB1
Column: pone.0123047.s005.xlsx-Table_S4_C5_MF_trt_5_-_trt_0-Unnamed_218
Caption: Romer Molecular Function gene set analysis comparing 5 mg/kg morphine (trt5) to control (trt0).(XLSX)  Click here for additional data file

Genes (27): ADGRD1 HTR1E IL17A ING2 NADK NDUFA13 NME2 P2RX7 PFKFB1 PHKA1 POU1F1 PREX2 PSMC3 PTPN6 ROCK2 RPS6 S100A1 SCN2B SKIC2 SLC13A2 SLC20A1 TRIM23 TRIP11 TRPV5 WNK4 WRNIP1 ZFPM2
Column: pone.0123047.s005.xlsx-Table_S4_C5_MF_trt_5_-_trt_0-Unnamed_219
Caption: Romer Molecular Function gene set analysis comparing 5 mg/kg morphine (trt5) to control (trt0).(XLSX)  Click here for additional data file

Genes (27): GPR135 HTR1F IL17B INO80 MAP3K20 NDUFA9 NEK11 NME4 PCTP PFKFB3 PHKA2 POU2F1 PRKAR1A PSMC5 PTPN7 ROR1 RPS7 S100A12 SCN4A SLC13A4 SLC20A2 SMARCA1 TRIP13 TRNT1 TRPV6 XRCC5 ZNF146
Column: pone.0123047.s005.xlsx-Table_S4_C5_MF_trt_5_-_trt_0-Unnamed_220
Caption: Romer Molecular Function gene set analysis comparing 5 mg/kg morphine (trt5) to control (trt0).(XLSX)  Click here for additional data file

Genes (27): GPR139 HTR2A IL17C IRF8 NDUFS1 NEK2 NME5 PDPN PHC2 PHKG2 POU2F2 PRKAR2B PTPN9 PURA ROR2 RPS8 S100A13 SCN4B SKIC2 SLC14A1 SLC22A1 SMARCA5 SMTN TRIP4 UQCRC1 XRCC6 ZNF185
Column: pone.0123047.s005.xlsx-Table_S4_C5_MF_trt_5_-_trt_0-Unnamed_221
Caption: Romer Molecular Function gene set analysis comparing 5 mg/kg morphine (trt5) to control (trt0).(XLSX)  Click here for additional data file

Genes (27): BLOC1S6 GPR143 HTR2B IL17F IRF9 NDUFS2 NEK4 NME6 PI4K2A PITPNA POU3F1 PRKCD PTPRA PURB RPS6KA1 RTCA S100A4 SCN5A SLC14A2 SLC22A11 SMARCA1 SMARCAL1 SORBS2 TRRAP TSSK2 UQCRH ZNF22
Column: pone.0123047.s005.xlsx-Table_S4_C5_MF_trt_5_-_trt_0-Unnamed_222
Caption: Romer Molecular Function gene set analysis comparing 5 mg/kg morphine (trt5) to control (trt0).(XLSX)  Click here for additional data file

Genes (24): ADGRD2 HTR3B IL18BP JUN NDUFS3 NEK6 NR4A3 PI4KA PITPNC1 PLOD1 POU3F2 PRKRA PTPRB RARA RPS6KA2 S100A7 SCN7A SLC15A1 SLC22A13 SMARCA5 SNRNP200 SORBS3 TSG101 TSSK3
Column: pone.0123047.s005.xlsx-Table_S4_C5_MF_trt_5_-_trt_0-Unnamed_223
Caption: Romer Molecular Function gene set analysis comparing 5 mg/kg morphine (trt5) to control (trt0).(XLSX)  Click here for additional data file

Genes (25): GPR17 HTR4 IL19 KCNIP3 NDUFS4 NIM1K NRP1 PI4KB PITPNM1 POLG2 POU3F3 PROS1 PTPRC RBFOX2 RPS6KA3 S100A8 SCAF11 SCN9A SLC15A2 SLC22A14 SMARCAL1 SPAG4 TAPBP TSSK4 UBP1
Column: pone.0123047.s005.xlsx-Table_S4_C5_MF_trt_5_-_trt_0-Unnamed_224
Caption: Romer Molecular Function gene set analysis comparing 5 mg/kg morphine (trt5) to control (trt0).(XLSX)  Click here for additional data file

Genes (25): ADGRG1 HTR5A IL1RN KDM5A NDUFS7 NLK NRP2 PIK3C2A PITPNM3 POP1 POU3F4 PRPSAP1 PTPRD RBM14 RPS6KA5 S100A9 SCNN1B SEPSECS SLC16A1 SLC22A2 SNRNP200 SPRR1A TGM3 TSSK6 UTF1
Column: pone.0123047.s005.xlsx-Table_S4_C5_MF_trt_5_-_trt_0-Unnamed_225
Caption: Romer Molecular Function gene set analysis comparing 5 mg/kg morphine (trt5) to control (trt0).(XLSX)  Click here for additional data file

Genes (25): ADGRG2 HTR6 IL2 KDM5B NDUFS8 NME1 NTRK1 PIK3C3 PKD2 POP4 POU4F1 PRPSAP2 PTPRE RELA RPS6KB2 S100B SCNN1D SERBP1 SLC16A2 SLC22A3 SPRR1B TAPBP THTPA TTN VGLL1
Column: pone.0123047.s005.xlsx-Table_S4_C5_MF_trt_5_-_trt_0-Unnamed_226
Caption: Romer Molecular Function gene set analysis comparing 5 mg/kg morphine (trt5) to control (trt0).(XLSX)  Click here for additional data file

Genes (25): GRIA1 HTR7 IL20 KHDRBS1 NME2 NNT NUAK2 PIK3CA PLP2 POU3F2 POU4F2 PSAP PTPRF RELB RPS6KC1 S100G SCNN1G SF1 SLC16A4 SLC22A4 SPRR2A TGM3 TOP2A TWF2 YAF2
Column: pone.0123047.s005.xlsx-Table_S4_C5_MF_trt_5_-_trt_0-Unnamed_227
Caption: Romer Molecular Function gene set analysis comparing 5 mg/kg morphine (trt5) to control (trt0).(XLSX)  Click here for additional data file

Genes (25): GRIA2 ICAM1 IL21 KIF15 NME4 NOS1 OXSR1 PIK3CB PLSCR1 POU4F3 PTN PTPA PTPRG RFXAP RYK S100P SEC61B SF3A3 SLC16A6 SLC22A6 SPRR2B THTPA TRIM23 VPS4A YY1
Column: pone.0123047.s005.xlsx-Table_S4_C5_MF_trt_5_-_trt_0-Unnamed_228
Caption: Romer Molecular Function gene set analysis comparing 5 mg/kg morphine (trt5) to control (trt0).(XLSX)  Click here for additional data file

Genes (24): GRIK1 HACD3 IFNAR1 IL25 KIF2C NME5 NOS2 PAK1 PIK3CG POU5F1 PPBP PRMT2 PTPRH RIPK3 SCIN SERINC1 SF3B3 SGK1 SLC16A7 SLC22A7 TOP2A TTF2 WNK1 ZBTB32
Column: pone.0123047.s005.xlsx-Table_S4_C5_MF_trt_5_-_trt_0-Unnamed_229
Caption: Romer Molecular Function gene set analysis comparing 5 mg/kg morphine (trt5) to control (trt0).(XLSX)  Click here for additional data file

Genes (24): GRIK2 IFNAR2 IL27 KIN NME6 PAK2 PIK3R2 POU5F1B PRMT8 PTPRJ RAB3GAP1 RAMP1 RNF14 SCUBE1 SF3B4 SGK2 SHROOM2 SLC16A8 SLC22A8 SPRR2D TRIM23 UPF1 WNK2 ZEB1
Column: pone.0123047.s005.xlsx-Table_S4_C5_MF_trt_5_-_trt_0-Unnamed_230
Caption: Romer Molecular Function gene set analysis comparing 5 mg/kg morphine (trt5) to control (trt0).(XLSX)  Click here for additional data file

Genes (25): GRIK3 IFNGR1 IFNL1 KLF1 MSRB1 NMNAT1 NOS3 PBK PIK3R3 POU6F1 PRNP PTPRK RAB3GAP2 RHAG RNF19A SGK3 SLBP SLC10A1 SLC17A1 SLC25A11 SPRR2E TTF2 VCP WNK3 ZFPM2
Column: pone.0123047.s005.xlsx-Table_S4_C5_MF_trt_5_-_trt_0-Unnamed_231
Caption: Romer Molecular Function gene set analysis comparing 5 mg/kg morphine (trt5) to control (trt0).(XLSX)  Click here for additional data file

Genes (25): GRIK4 IFNGR2 IL3 KLF10 NOX1 NR4A3 PDGFRA PIKFYVE POU6F2 PSMA4 PTPRM RABGAP1 RHCG RXRA SIAH1 SIK1 SLC10A2 SLC17A2 SLC25A3 SLU7 SPRR2F UPF1 VPS4B WNK4 ZFX
Column: pone.0123047.s005.xlsx-Table_S4_C5_MF_trt_5_-_trt_0-Unnamed_232
Caption: Romer Molecular Function gene set analysis comparing 5 mg/kg morphine (trt5) to control (trt0).(XLSX)  Click here for additional data file

Genes (25): GRIK5 IGF1R IL36RN KLF11 MAP3K20 NOX4 NRP1 PDGFRB PIM1 PPARG PSMA7 PTPRN RACGAP1 RXRB RYR1 SIK1 SIK2 SLC11A2 SLC17A3 SLC26A4 SMNDC1 SPRR2G VCP WRNIP1 ZMIZ2
Column: pone.0123047.s005.xlsx-Table_S4_C5_MF_trt_5_-_trt_0-Unnamed_233
Caption: Romer Molecular Function gene set analysis comparing 5 mg/kg morphine (trt5) to control (trt0).(XLSX)  Click here for additional data file

Genes (23): GRIN2A IGF2R IL4 KLF12 NOX5 NRP2 PDGFRL PIM2 PSME3 PTPRN2 RALBP1 RYBP RYR2 SIK2 SIK3 SLC12A1 SLC17A4 SLC30A3 SNRNP40 SPRR3 VPS4B XRCC5 ZNF136
Column: pone.0123047.s005.xlsx-Table_S4_C5_MF_trt_5_-_trt_0-Unnamed_234
Caption: Romer Molecular Function gene set analysis comparing 5 mg/kg morphine (trt5) to control (trt0).(XLSX)  Click here for additional data file

Genes (24): GRIN2B IGSF6 IL5 KLF7 NQO1 NTRK1 PDK1 PINK1 PRDM1 PTP4A3 PTPRO RALGDS RYR3 SAP18 SIK3 SKAP1 SLC12A2 SLC17A5 SLC30A4 SNRNP70 SPTA1 WRNIP1 XRCC6 ZNF274
Column: pone.0123047.s005.xlsx-Table_S4_C5_MF_trt_5_-_trt_0-Unnamed_235
Caption: Romer Molecular Function gene set analysis comparing 5 mg/kg morphine (trt5) to control (trt0).(XLSX)  Click here for additional data file

Genes (23): GRIN2C IL10RA IL7 KLF9 NQO2 NUAK2 PDK2 PIP4K2B PTPRR PTS PTTG1 RANBP1 SAP30 SCN11A SIRT2 SLC12A3 SLC17A7 SLC30A5 SMG1 SNRPD1 SPTAN1 XRCC5 ZNF593
Column: pone.0123047.s005.xlsx-Table_S4_C5_MF_trt_5_-_trt_0-Unnamed_236
Caption: Romer Molecular Function gene set analysis comparing 5 mg/kg morphine (trt5) to control (trt0).(XLSX)  Click here for additional data file

Genes (23): CXCL8 GRK1 IL10RB LBR NECTIN1 NSDHL OXSR1 PDK3 PKLR PTPRS PURA RANGAP1 SCN1B SF1 SIRT6 SLC12A4 SLC19A2 SLC31A1 SNRK SNUPN SPTBN1 XRCC6 ZNF85
Column: pone.0123047.s005.xlsx-Table_S4_C5_MF_trt_5_-_trt_0-Unnamed_237
Caption: Romer Molecular Function gene set analysis comparing 5 mg/kg morphine (trt5) to control (trt0).(XLSX)  Click here for additional data file

Genes (21): GRM1 IL12RB1 INHA LEF1 NECTIN2 NUDT5 PAK1 PDK4 PKM PTPRT RAP1GAP RB1 SCN2A SIAH2 SLC12A7 SLC1A1 SLC25A12 SLC31A2 SPTBN2 SRP14 SRPK1
Column: pone.0123047.s005.xlsx-Table_S4_C5_MF_trt_5_-_trt_0-Unnamed_238
Caption: Romer Molecular Function gene set analysis comparing 5 mg/kg morphine (trt5) to control (trt0).(XLSX)  Click here for additional data file

Genes (21): GRM2 IL12RB2 INHBA LENEP NECTIN3 OGDH PAK2 PDPK1 PLK1 PTPRU RAPGEF2 RBPJ SCN2B SIRT2 SLC12A9 SLC1A2 SLC25A13 SLC34A1 SPTBN4 SRPK2 SRRM1
Column: pone.0123047.s005.xlsx-Table_S4_C5_MF_trt_5_-_trt_0-Unnamed_239
Caption: Romer Molecular Function gene set analysis comparing 5 mg/kg morphine (trt5) to control (trt0).(XLSX)  Click here for additional data file

Genes (21): GRM3 IL13RA2 INHBB LHFPL6 P4HA1 PAPSS1 PDXK PLK3 PTPRZ1 PYCARD RAPGEF3 RBPJL SCN4A SKIL SLC13A2 SLC1A3 SLC34A2 SLU7 SRSF10 STK10 STRN4
Column: pone.0123047.s005.xlsx-Table_S4_C5_MF_trt_5_-_trt_0-Unnamed_240
Caption: Romer Molecular Function gene set analysis comparing 5 mg/kg morphine (trt5) to control (trt0).(XLSX)  Click here for additional data file

Genes (21): GRM4 IL15RA INHBC LHX6 P4HA2 PAPSS2 PFKFB1 PLK4 RAB25 RAD1 RAPGEF4 RCAN1 SCN4B SLC13A4 SLC1A4 SLC26A3 SLC34A3 SNRK SRSF3 STK11 TCAP
Column: pone.0123047.s005.xlsx-Table_S4_C5_MF_trt_5_-_trt_0-Unnamed_241
Caption: Romer Molecular Function gene set analysis comparing 5 mg/kg morphine (trt5) to control (trt0).(XLSX)  Click here for additional data file

Paper: PMC4386824 (part 6 of 41)
